Paper: PMC11620752
Gene lists read by software from the paper's tables and supplementary files (Rummagene). Names were converted to human gene symbols, whatever the organism studied; row order is not kept.

Column: elife-100569-fig6-data1.xlsx-Panel_a-Cytokines_pg_mL
Genes (6): IL6 CCL2 CCL5 C5 IL10 TNF
